Paper: PMC11791298
Source: Rummagene, which extracts columns of genes from supplementary tables. Genes are given as human symbols even where the study used another organism, and not in the table's order.

Column: mmc1.pdf-3-Gene_Name
Genes (37): ACTB, ADGRG6, ARB2A, ARID5B, ATAD2B, AZIN1, CAV2, DOCK7, EMC10, EMP1, ENSA, ERF, GAB2, GABARAP, GCC2, ID4, IRF2BPL, KMT2B, LIMS1, MEX3A, MID1, MLLT10, NR2F1, PLEKHG1, RAI1, RAP1B, RAPGEF2, SAXO6, SEMA3A, SGK1, SKIDA1, STAT3, STAU2, TES, TRIR, USP25, USP37

Column: mmc1.pdf-4-IMPDH2
Genes (42): ARIH2, ATP11A, BCL9L, CA11, CARD8, CTDNEP1, CTDSP1, CYTH2, DVL2, EMP3, ERCC1, FSCN1, GET3, GSK3A, HDGF, HEXIM1, KDELR1, KDM6B, LMNA, LTBP3, MAN2A2, MTMR2, NXF1, OTUD7B, PAFAH1B3, PLD3, PRCC, PRDX5, PTPN9, RHBDD1, RNF216, RPS6KB1, SCARB1, SETD1B, SIN3A, SSBP4, TNRC18, TRMT112, VASP, WDR75, ZC3H15, ZFP64

Column: mmc1.pdf-5-SMARCC2
Genes (34): ACADVL, ANKRD52, ARID1A, CAVIN1, CHD3, CIC, CIRBP, COL5A2, CS, DLG4, ENAH, ISYNA1, MACF1, MCL1, MPDZ, NAB1, NBR1, NFAT5, NFIB, NFIC, NR2F2, NTS, PCDH9, PHIP, PRRC2B, QRICH1, QSER1, RAP2B, RPL18, SYNE2, UBC, VMP1, WDR6, ZNF217
